Paper: PMC8976470
Source: Rummagene, which extracts columns of genes from supplementary tables. Genes are given as human symbols even where the study used another organism, and not in the table's order.

Column: peerj-10-13200-s005.docx-4-Gene
Caption: dataset, as well as the number of patients in each class are available in **Table S1**  Supplementary tables  Click here for additional data file
Genes (18): IGFBP6, EPN3, GINS2, RTN1, ECHDC2, SLC7A5, CCNL2, KIF4A, UBE2C, STARD13, MTFR1, NUMA1, ZWINT, ABAT, CX3CR1, MB, TRIP13, CFAP69
